Paper: PMC9095490
Source: Rummagene, which extracts columns of genes from supplementary tables. Genes are given as human symbols even where the study used another organism, and not in the table's order.

Column: 41380_2021_1420_MOESM1_ESM.docx-1-Gene_Symbol
Caption: The PRISMA checklist for this study is included in the supplementary materials (Supplementary Table **4**)  What Genes are Differentially Expressed in Individuals with Schizophrenia? A systematic review. Supplementary information
Genes (23): ATP1B1, BIRC3, CD47, FBXO32, GBP2, HINT1, HSP90AB1, JAZF1, MED28, MT2A, NRGN, PTGS1, RAB3IP, RPL35, RPS14, RPS5, RPS9, SLC25A37, SNCA, TMEM204, TPM2, UQCRH, ZNF358

Column: 41380_2021_Article_1420.nxml--Gene
Caption: Of the **2**  160 genes were reported three or more times across studiesTM9SF2TMEM204TNNT1TRIM22TRIM33TTC14UBE2G1UBL7UBQLN4UQCRHVAMP5VPS4AXAF1XBP1ZC3HAV1ZNF358
Genes (35): ALPL, ANXA4, AP1B1, ARL17B, ATP1B1, BBLN, BIRC3, BNIP3L, CABP1, CASP1, CD151, COA8, GBP2, IFITM3, KRAS, LRRC37A, MAP1LC3A, MARCHF2, MKNK2, MOV10, MT2A, MYCBP2, PEX39, PPP4R3B, RBM6, RPS5, SNN, SNORC, TCF4, THOC7, TPM2, TYW5, VSIR, YJU2B, YPEL3

Column: 41380_2021_Article_1420.nxml--Gene_1
Caption: Of the **2**  160 genes were reported three or more times across studiesTM9SF2TMEM204TNNT1TRIM22TRIM33TTC14UBE2G1UBL7UBQLN4UQCRHVAMP5VPS4AXAF1XBP1ZC3HAV1ZNF358
Genes (35): ADGRG1, CD24, CD46, CD47, CD82, CDKN1A, CGGBP1, CHRNA2, CITED2, CORO7, COX8C, CPNE4, CRYAB, CTSD, DDX56, DHRS11, DNAJA4, DPYSL5, DYNLT1, EDEM2, EEF2K, EGFL7, FAM8A1, FBXO32, FNDC4, FSCN1, GABRA5, GATAD2A, GJA4, GLG1, GLO1, GMFG, GNG7, HINT1, HIPK2

Column: 41380_2021_Article_1420.nxml--Gene_2
Caption: Of the **2**  160 genes were reported three or more times across studiesTM9SF2TMEM204TNNT1TRIM22TRIM33TTC14UBE2G1UBL7UBQLN4UQCRHVAMP5VPS4AXAF1XBP1ZC3HAV1ZNF358
Genes (35): H2BC5, HP, HSP90AB1, HSPA1A, HSPB1, IFITM1, IFITM2, INO80E, ITGA5, JAZF1, JUND, KANK3, LRRC37A2, MAP2K2, MARCHF7, MATR3, MCHR1, MED28, METRN, MTMR14, NAGA, NDUFB2, NR4A1, NRGN, NUAK2, OAS2, PARP10, PARP12, PDGFRB, PILRB, PINK1, PLD3, PPP1CB, PPP1R15A, SMIM45

Column: 41380_2021_Article_1420.nxml--Gene_3
Caption: Of the **2**  160 genes were reported three or more times across studiesTM9SF2TMEM204TNNT1TRIM22TRIM33TTC14UBE2G1UBL7UBQLN4UQCRHVAMP5VPS4AXAF1XBP1ZC3HAV1ZNF358
Genes (35): PPP1R2, PPP3CB, PRR5, PTGS1, PUM1, PVALB, RAB3IP, RBCK1, RBM12B, REEP2, RERGL, REXO1, RNASE2, RPL35, RPL37, RPS14, RPS9, RRBP1, RTN4R, SEMA7A, SEPTIN5, SLC25A37, SLC2A11, SNCA, SNX19, SPCS1, SPG7, SPHK2, SPR, SRGN, STAU1, TBX2, TCN2, TESC, TGM2

Column: 41380_2021_Article_1420.nxml--Gene_4
Caption: Of the **2**  160 genes were reported three or more times across studiesTM9SF2TMEM204TNNT1TRIM22TRIM33TTC14UBE2G1UBL7UBQLN4UQCRHVAMP5VPS4AXAF1XBP1ZC3HAV1ZNF358
Genes (16): TM9SF2, TMEM204, TNNT1, TRIM22, TRIM33, TTC14, UBE2G1, UBL7, UBQLN4, UQCRH, VAMP5, VPS4A, XAF1, XBP1, ZC3HAV1, ZNF358
